Gene lists read by software from the paper's tables and supplementary files (Rummagene). Names were converted to human gene symbols, whatever the organism studied; row order is not kept.

Genes (10): CCR7 CD14 CD19 CD28 CD4 CD8A IL2 LAMP1 NCAM1 TNFRSF9
Column: uxad041_suppl_supplementary_table_s1.docx-0-Marker
Caption: panel of monoclonal antibodies used for characterization of CD137-expressing T cells is given in **Supplementary Table S1**  Click here for additional data file

Paper: PMC10571010
